Paper: PMC6390504
Gene lists read by software from the paper's tables and supplementary files (Rummagene). Names were converted to human gene symbols, whatever the organism studied; row order is not kept.

Column: main.nxml--Marker
Caption: cell–associated surface markers was equivalent in patients with T2D and the matched control subjects (**Table 2**)  Circulating Monocytes With Anti-inflammatory M2 Phenotypes Were Decreased in Patients With T2DCD45CXCR4/CD184CD33CD34CD31CD144CD146CD133CD14CD68CD80CD163
Genes (11): CD14, CD163, CD33, CD34, CD68, CD80, CDH5, MCAM, PECAM1, PROM1, PTPRC
